Source: Rummagene, which extracts columns of genes from supplementary tables. Genes are given as human symbols even where the study used another organism, and not in the table's order.

Genes (9): TNF, IL17A, IL23A, G6PC1, HMGB1, PROM1, IL6, BCL2, MMP9
Column: oncotarget-09-28309.nxml--Gene
Caption: Miniopticon (Cwbiotech). The specific primers used were as follows: HNF4α, G6Pase, IL-33, IL-6, TNF, IL-23p**1**  Sequence of specific primers used for RT-PCR and real-time PCRHNF4αG6PaseIL-33IL-6TNFIL-23p19IL-1βIL-17IL-23Rβ-actin1HMGB1MMP9CD133Bcl-2β-actin2

Paper: PMC6033364
